Gene lists read by software from the paper's tables and supplementary files (Rummagene). Names were converted to human gene symbols, whatever the organism studied; row order is not kept.

Genes (2189): A2M, AAK1, ABCA1, ABCC1, ABCC4, ABCD3, ABCG1, ABHD12, ABHD5, ABI1, ABL1, ABL2, ABR, ABTB2, ACACB, ACAP2, ACER3, ACO1, ACOX1, ACP5, ACSL1, ACSL3, ACSL4, ACTB, ACTG1, ACTN1, ACTN4, ACTR2, ACTR3, ACYP2, ADAM10, ADAM12, ADAM17, ADAM19, ADAM28, ADAM9, ADAP2, ADCY3, ADD3, ADGRE2, ADGRE5, ADIPOR2, ADK, ADM, AEBP2, AFDN, AFF1, AFF3, AFF4, AGAP1, AGFG1, AGO2, AGPAT2, AGPAT4, AGPAT5, AGTPBP1, AHCTF1, AHCYL2, AHI1, AHNAK, AHR, AIF1, AKAP13, AKAP9, AKIRIN2, AKNA, AKR1A1, AKR1B1, AKR1C3, AKT3, ALCAM, ALDH1A1, ALDH1A2, ALDH2, ALDOA, ALOX5, ALOX5AP, ALS2, AMBRA1, AMIGO2, AMZ1, ANGEL2, ANK3, ANKH, ANKHD1, ANKRD10, ANKRD11, ANKRD28, ANKRD33B, ANKRD44, ANKS1A, ANKUB1, ANPEP, ANTXR2, ANXA1, ANXA2, ANXA5, ANXA6, ANXA7, AOAH, AOPEP, AP1S2, AP2S1, AP3B1, AP3S1, APAF1, APBB1IP, APIP, APLP2, APOBEC3A, APOC1, APOE, APOL6, APP, APPL1, AQP3, AQP9, ARAP2, AREG, ARF6, ARFGAP3, ARHGAP10, ARHGAP15, ARHGAP18, ARHGAP24, ARHGAP26, ARHGAP31, ARHGAP5, ARHGAP6, ARHGDIB, ARHGEF6, ARHGEF7, ARID1B, ARID2, ARID3A, ARID3B, ARID4B, ARID5B, ARIH1, ARL10, ARL15, ARL17B, ARL4A, ARL4C, ARL6IP5, ARL8B, ARMC8, ARPC2, ARPC4, ARPC5, ARPP19, ARRB2, ARRDC4, ASAH1, ASAP1, ASAP2, ASGR1, ASH1L, ASPH, ASXL2, ATAD2B, ATF6, ATF7IP, ATG3, ATG7, ATOSA, ATOX1, ATP10A, ATP11C, ATP13A3, ATP1A1, ATP1B1, ATP1B3, ATP2B1, ATP2B4, ATP2C1, ATP5F1E, ATP5MC2, ATP5MC3, ATP5MG, ATP5MJ, ATP5PF, ATP6AP1, ATP6V0B, ATP6V0E1, ATP6V1B2, ATP6V1F, ATP8A1, ATP8B4, ATP9B, ATXN1, AUH, AUTS2, AXIN1, AXL, B2M, B3GNT5, B4GALT1, B4GALT5, BABAM2, BACE2, BACH1, BAIAP2L1, BANP, BASP1, BATF, BAZ1A, BBLN, BCAP31, BCAS4, BCL11A, BCL2, BCL2A1, BCL2L11, BCL2L14, BCL6, BCL7A, BCR, BHLHE40, BHLHE41, BICDL1, BID, BIRC2, BIRC3, BIRC6, BLVRB, BMAL2, BMP2K, BNC2, BORCS5, BRCA2, BRD4, BRF1, BRI3, BRK1, BSG, BTAF1, BTF3, BTG2, BZW1, C12orf75, C1QA, C1QB, C1QC, C1orf162, C1orf21, C1orf54, C5AR1, C5AR2, C9, C9orf72, CAB39, CACUL1, CADM1, CADPS, CALB2, CALM1, CAMK1D, CAMK2D, CANX, CAPG, CAPZA1, CAPZB, CARD11, CARD16, CARMIL1, CASP2, CAST, CBFB, CBL, CBLB, CBX6, CCDC138, CCDC200, CCDC30, CCDC50, CCDC6, CCDC69, CCDC88A, CCL17, CCL18, CCL19, CCL20, CCL22, CCND3, CCNG2, CCNH, CCNI, CCR7, CCSER1, CCSER2, CD109, CD14, CD151, CD163, CD163L1, CD164, CD1A, CD1C, CD1E, CD207, CD226, CD2AP, CD300E, CD37, CD40, CD44, CD47, CD48, CD52, CD53, CD55, CD58, CD59, CD63, CD69, CD74, CD80, CD81, CD82, CD83, CD86, CD9, CD93, CD99, CDC42, CDC42BPB, CDC42EP3, CDC42SE2, CDCP1, CDH1, CDH20, CDH23, CDK14, CDK15, CDK17, CDK6, CDKAL1, CDKN1A, CDR2, CDYL, CDYL2, CEBPB, CEBPD, CELF1, CELF2, CEMIP2, CEP128, CEP170, CEP350, CEP68, CERK, CERS4, CERS6, CERT1, CFD, CFL1, CFLAR, CHAF1A, CHCHD10, CHCHD2, CHCHD3, CHD1, CHD2, CHD9, CHKA, CHN2, CHP1, CHST11, CHST15, CHSY1, CIB1, CIITA, CIRBP, CITED2, CKLF, CLASP1, CLASP2, CLCN3, CLDN1, CLEC10A, CLEC16A, CLEC4E, CLEC7A, CLEC9A, CLIC2, CLIC3, CLIC4, CLINT1, CLIP2, CLIP4, CLMN, CLN8, CLNK, CLTA, CLU, CLVS1, CMIP, CMSS1, CMTM6, CMTM7, CNIH4, CNOT2, CNOT6L, CNST, COBL, COBLL1, COL24A1, COLEC11, COLEC12, COLGALT1, COMMD1, COMMD6, COMT, COP1, COPA, CORIN, CORO1A, CORO1B, CORO1C, CORO7-PAM16, COTL1, COX5A, COX7C, COX8A, COXFA4L3, CPA3, CPEB4, CPM, CPNE3, CPPED1, CPVL, CRADD, CREB3L2, CREB5, CREBL2, CREBRF, CREM, CRIM1, CRIP1, CRLF2, CROCC, CRYBG1, CRYM, CSF1, CSF1R, CSF2RA, CSF2RB, CSF3R, CSGALNACT2, CST3, CST7, CSTA, CSTB, CSTPP1, CTC1, CTDP1, CTNNA1, CTNNB1, CTNNBL1, CTNND1, CTSB, CTSC, CTSH, CTSL, CTSS, CTSZ, CTTNBP2, CTTNBP2NL, CUL1, CUX1, CUX2, CXCL16, CXCL2, CXCL3, CXCL5, CXCL8, CXCR3, CXCR4, CYB5A, CYBA, CYFIP2, CYP27A1, CYP2S1, CYRIA, CYRIB, CYTH1, CYTH3, CYTIP, DACH1, DAGLB, DAPK1, DAPP1, DBI, DCAF6, DCTN4, DDAH2, DDB1, DDHD1, DDX17, DDX21, DDX24, DDX60L, DECR1, DEF6, DENND10, DENND1A, DENND1B, DENND4A, DENND4C, DENND5A, DERL3, DHTKD1, DIAPH1, DIAPH2, DIP2C, DIPK1A, DIPK2A, DLC1, DLGAP2, DLGAP4, DMXL2, DNAJA1, DNAJB6, DNAJC1, DNASE1L3, DNASE2, DNMBP, DOCK1, DOCK10, DOCK11, DOCK2, DOCK4, DOCK5, DOCK8, DOK2, DPP6, DPY19L1, DPYD, DPYSL2, DRAP1, DSE, DST, DSTN, DTNBP1, DUSP1, DUSP10, DUSP2, DUSP22, DUSP4, DUSP5, DUSP6, DYNLL1, DYNLRB1, EBI3, EDARADD, EDEM1, EEF1A1, EEF1B2, EEF1G, EEF2, EEPD1, EFHD2, EGLN3, EIF1, EIF2AK4, EIF3A, EIF3K, EIF4A3, EIF4G3, ELF1, ELF2, ELL2, ELMO1, ELOB, ELOVL5, ELOVL7, EMILIN2, EML4, EMP1, EMP3, ENG, ENO1, ENOX1, ENPP1, ENPP3, ENTPD1, ENTPD7, ENY2, EPAS1, EPB41, EPB41L2, EPB41L3, EPHB1, EPSTI1, ERC1, ERCC1, EREG, ERGIC1, ERICH1, ERN1, ERO1B, ERP29, ESYT2, ETS2, ETV3, ETV6, EVI2B, EVI5, EXOC6B, EXT1, EYA4, EZH2, EZR, FABP4, FABP5, FADS1, FADS2, FAM117B, FAM135A, FAM13A, FAM168A, FAM89A, FARP2, FAU, FBP1, FBRSL1, FBXO11, FBXO34, FBXW11, FBXW7, FCAR, FCER1A, FCER1G, FCGBP, FCGR2A, FCGR2B, FCGR3A, FCGRT, FCHSD2, FCN1, FER, FERMT2, FGD4, FGD5, FGL2, FGR, FHIP1A, FHIT, FHL1, FILIP1L, FKBP5, FLNA, FLT1, FLT3, FLVCR2, FMN1, FMNL2, FMNL3, FN1, FNBP1, FNDC3A, FNDC3B, FNIP2, FOS, FOSB, FOSL2, FOXJ3, FOXN2, FOXN3, FOXO1, FOXO3, FOXP1, FPR1, FPR2, FPR3, FRMD4A, FRMD4B, FRY, FSCN1, FTL, FUS, FUT8, FXYD5, FYB1, FYN, FYTTD1, G0S2, G3BP2, GAA, GAB1, GAB2, GABARAP, GABARAPL1, GABARAPL2, GABPB1, GADD45A, GADD45B, GAK, GALC, GALNT11, GALNT2, GALNT6, GALNT7, GAS2L3, GAS6, GAS7, GATA2, GATAD2A, GATAD2B, GBP2, GCH1, GDI2, GFOD1, GGA2, GK, GK5, GLCCI1, GLDN, GLG1, GLIPR2, GLRX, GLS, GLT1D1, GLUD1, GLUL, GM2A, GMCL1, GMFG, GNA12, GNA13, GNA15, GNAI2, GNAO1, GNAQ, GNAS, GNG2, GNG5, GNG7, GNPTAB, GNS, GOLGA4, GPAT3, GPBP1, GPC5, GPCPD1, GPD1, GPD2, GPI, GPM6B, GPNMB, GPR132, GPR137B, GPR141, GPR157, GPR183, GPR65, GPRIN3, GPSM3, GPX1, GPX3, GPX4, GRAMD1A, GRAMD1B, GRAMD4, GRAP2, GRB2, GRINA, GRK3, GRN, GRSF1, GSAP, GSE1, GSN, GSTO1, GSTP1, GUSB, GYPC, GZMB, H2AC19, H2AC6, H2AZ1, H3-3A, H3-3B, H6PD, HADH, HAVCR2, HBEGF, HCK, HCLS1, HCST, HDAC9, HDC, HEATR3, HEATR5B, HEG1, HERC1, HERPUD1, HES4, HEXB, HGSNAT, HHAT, HIF1A, HINT1, HIP1, HIPK1, HIPK2, HIPK3, HIVEP1, HIVEP2, HIVEP3, HLA-A, HLA-B, HLA-C, HLA-DMB, HLA-DPA1, HLA-DPB1, HLA-DQA1, HLA-DQA2, HLA-DQB1, HLA-DQB2, HLA-DRA, HLA-DRB1, HLA-DRB5, HLA-E, HMGB1, HMGB2, HMGN1, HMGN3, HMOX1, HNMT, HNRNPC, HNRNPDL, HNRNPUL1, HOMER2, HPCAL1, HPGD, HPGDS, HPS5, HS3ST3B1, HS3ST4, HSBP1, HSP90AB1, HSP90B1, HSPA1A, HSPA8, HSPB1, ID2, IDH1, IDH2, IDO1, IDS, IFI27, IFI6, IFITM10, IFITM2, IFITM3, IFNAR2, IFNGR1, IFNGR2, IGF1R, IGF2R, IGFLR1, IGSF6, IKZF1, IKZF3, IL13RA1, IL15, IL18, IL18R1, IL1B, IL1R1, IL1R2, IL1RAP, IL2RG, IL32, IL33R, IL3RA, IL4I1, IL4R, IL6ST, IL7R, IMMP2L, INHBA, INPP4A, INPP5A, INPP5B, INPP5F, INSIG1, INSR, INTS6, IP6K2, IQGAP1, IQGAP2, IQSEC1, IQSEC3, IRAK2, IRAK3, IRF1, IRF2BP2, IRF4, IRF7, IRF8, IRS2, ISCU, ISG20, ITCH, ITGA4, ITGA9, ITGAL, ITGAV, ITGAX, ITGB2, ITGB8, ITK, ITM2B, ITM2C, ITPR1, ITPR2, ITSN2, IVNS1ABP, JADE3, JAK1, JAK2, JAML, JARID2, JAZF1, JCHAIN, JMJD1C, JMY, JPT1, JUN, JUNB, JUND, KAT2B, KCNAB2, KCNE1, KCNG2, KCNK10, KCNK6, KCNMA1, KCNMB1, KDM2A, KDM2B, KDM4B, KDM5A, KDM5B, KDM6A, KDM6B, KIAA1549, KIF13B, KIF16B, KIF1B, KIF2A, KIT, KLC1, KLF2, KLF3, KLF4, KLF6, KLHDC4, KLHL2, KLHL24, KLHL29, KLHL5, KLHL6, KMO, KMT2C, KMT2E, KSR1, KYNU, L3MBTL4, LAD1, LAIR1, LAMP1, LAMP2, LAMP3, LAMP5, LAMTOR1, LAMTOR2, LAMTOR4, LAPTM4A, LAPTM5, LATS2, LCP1, LCP2, LDHA, LDLRAD3, LDLRAD4, LGALS1, LGALS2, LGALS3, LGALS3BP, LGALS9, LGMN, LILRA5, LILRB1, LILRB2, LILRB4, LIMCH1, LIMD1, LIMK2, LIMS1, LIPA, LITAF, LMNA, LOC102724594, LPAR1, LPAR3, LPIN1, LPL, LPP, LRBA, LRCH3, LRMDA, LRP1, LRPAP1, LRRC26, LRRC8C, LRRFIP1, LRRFIP2, LRRK1, LRRK2, LSAMP, LSP1, LST1, LTA4H, LTB, LTC4S, LUC7L, LUZP1, LY6E, LY75-CD302, LY86, LYN, LYRM4, LYST, LYZ, MACC1, MACF1, MACROH2A1, MAFB, MAFF, MALT1, MAML2, MAML3, MAMLD1, MAN1A1, MAN2A1, MANBA, MAOB, MAP1A, MAP2K1, MAP2K3, MAP3K1, MAP3K13, MAP3K14, MAP3K2, MAP3K20, MAP3K5, MAP3K8, MAP4, MAP4K1, MAP4K3, MAP4K4, MAPK1, MAPK8, MAPKAPK2, MARCHF1, MARCHF3, MARCKS, MARCKSL1, MARCO, MARK2, MAST4, MB21D2, MBNL1, MBNL2, MBOAT2, MBP, MCC, MCEMP1, MCF2L2, MCOLN1, MCOLN2, MCTP1, MCTP2, MDFIC, MDM4, MDN1, MED12L, MED13, MED13L, MED14, MEF2A, MEF2C, MEIKIN, MEIS2, MERTK, MFSD1, MGAT1, MGAT5, MGLL, MGST1, MGST2, MGST3, MIS18BP1, MITF, MKLN1, MME, MMP19, MNAT1, MNDA, MOB1B, MOB3B, MOGAT1, MORF4L2, MPP1, MPRIP, MRC1, MREG, MRPS6, MRTFA, MS4A2, MS4A4A, MS4A6A, MS4A6E, MSI2, MSL2, MSN, MSR1, MSRA, MT-ATP6, MT-ATP8, MT-CO1, MT-CO2, MT-CYB, MT-ND1, MT-ND2, MT-ND3, MT-ND4L, MT-ND5, MT-ND6, MT2A, MTCL1, MTDH, MTHFD1L, MTHFD2, MTMR12, MTSS1, MTSS2, MTUS2, MXD1, MYBL2, MYH9, MYL12A, MYL6, MYO1D, MYO1E, MYO1F, MYO9B, MYOF, MZB1, MZT2A, N4BP1, N4BP2L1, NAA50, NAAA, NABP1, NACA, NAIP, NAMPT, NAP1L1, NAV1, NBAS, NBDY, NBEA, NBPF14, NBPF19, NBPF26, NCALD, NCCRP1, NCEH1, NCF2, NCKAP5, NCMAP, NCOA1, NCOA2, NCOA3, NCOA7, NDE1, NDEL1, NDRG1, NDRG2, NDUFA3, NDUFB1, NDUFS3, NDUFS5, NDUFV2, NECTIN2, NEDD9, NEGR1, NEK7, NENF, NET1, NF1, NFAM1, NFAT5, NFATC2, NFE2L2, NFIA, NFIL3, NFKB1, NFKBIA, NFKBID, NFKBIZ, NGLY1, NHSL1, NIBAN1, NIBAN3, NICOL1, NLRC5, NLRP3, NME1-NME2, NOCT, NOL4L, NOP10, NOP58, NOPCHAP1, NOTCH2, NOTCH4, NPC2, NPIPB11, NPIPB12, NPIPB13, NPIPB2, NPIPB3, NPIPB4, NPIPB5, NPM1, NR1H2, NR3C1, NR4A2, NR4A3, NR6A1, NRCAM, NRP1, NRP2, NRROS, NSF, NSMCE1, NSUN2, NT5C2, NTM, NUB1, NUBPL, NUCB1, NUCKS1, NUMB, NUPR1, OASL, OAZ1, OFD1, OGFRL1, OGT, OLR1, OPHN1, OPN3, OSBPL11, OSBPL3, OSBPL8, OSCAR, OSTC, OSTF1, OTULINL, OXNAD1, OXR1, OXSR1, P2RX1, P2RY6, P4HA1, P4HB, PABPC1, PABPC4, PACS1, PACSIN1, PACSIN2, PADI2, PAFAH1B1, PAFAH1B2, PAG1, PAK1, PALD1, PALLD, PALM2AKAP2, PAN3, PAPSS2, PARG, PARK7, PARM1, PARP14, PARP16, PARVB, PAXX, PBRM1, PBX1, PBX3, PCCA, PCED1B, PCNX1, PCNX2, PCOLCE2, PDCD4, PDCD6IP, PDE3A, PDE4A, PDE4B, PDE4D, PDE4DIP, PDE7A, PDE7B, PDE8A, PDGFC, PDK4, PDLIM1, PDLIM5, PDLIM7, PDXDC1, PDXK, PDZD8, PEBP1, PECAM1, PELI1, PER1, PEX14, PFAS, PFDN5, PFKFB2, PFKFB3, PFN1, PGCKA1, PGD, PGK1, PGS1, PHACTR1, PHEX, PHF20, PHKB, PHLDA3, PHTF1, PHTF2, PI4KA, PIAS1, PICALM, PID1, PIK3AP1, PIK3CA, PIK3CB, PIK3CG, PIK3R5, PIK3R6, PILRA, PIM2, PIP4K2A, PITPNA, PITPNC1, PKD1, PKIB, PKIG, PKM, PKP2, PLAAT3, PLAC8, PLAUR, PLBD1, PLCB1, PLCG2, PLCL1, PLD3, PLD4, PLEK, PLEK2, PLEKHA2, PLEKHA5, PLEKHA6, PLEKHA7, PLEKHG1, PLEKHG2, PLEKHM3, PLIN2, PLP2, PLPP1, PLPP3, PLSCR1, PLXDC2, PLXNA2, PLXNA4, PLXNC1, PMAIP1, PMEPA1, PMP22, PNISR, PNPLA6, PNRC1, POGLUT1, POLB, POLR2A, POMP, PON2, POR, POU2F1, POU2F2, PPA1, PPARD, PPARG, PPDPF, PPHLN1, PPIA, PPIC, PPM1K, PPM1L, PPM1N, PPP1CB, PPP1R14A, PPP1R14B, PPP1R15A, PPP1R16B, PPP1R2, PPP1R3B, PPP2R2B, PPP2R5C, PPP3CA, PPT1, PRCP, PRDM2, PRDX5, PRELID2, PREX1, PRKAG2, PRKCA, PRKCB, PRKCE, PRKCH, PRKD3, PRKX, PRMT9, PRR13, PSAP, PSD3, PSEN1, PSMA7, PSMB3, PSMB9, PSME1, PSME2, PSME4, PSMG4, PSTPIP2, PTBP3, PTCRA, PTEN, PTGDS, PTGES3, PTGS1, PTGS2, PTK2, PTK2B, PTMA, PTMS, PTPN1, PTPN12, PTPN2, PTPN22, PTPRC, PTPRE, PTPRG, PTPRJ, PTPRM, PTPRS, PUS10, PYCARD, PZP, QKI, QSOX1, QTMAN, RAB10, RAB11FIP1, RAB11FIP3, RAB12, RAB1A, RAB20, RAB27B, RAB2A, RAB31, RAB7A, RAB7B, RAB8B, RAB9A, RABGAP1L, RAC1, RAC2, RACK1, RAD51B, RALA, RALGAPA1, RALY, RAMP1, RANBP2, RAP1A, RAP1B, RAP1GAP2, RAP2B, RAPGEF1, RAPGEF2, RAPH1, RASA1, RASA2, RASAL1, RASAL2, RASD1, RASGEF1B, RASGRP3, RASSF2, RASSF3, RASSF4, RASSF5, RB1, RBFOX2, RBM3, RBM33, RBM39, RBM47, RBM6, RBMS1, RBP4, RBPJ, RCOR1, RDX, REEP3, REL, RELB, RELL1, RERE, RETN, RETREG1, RFTN1, RFX2, RFX3, RGCC, RGPD1, RGPD2, RGPD5, RGPD8, RGS1, RGS10, RGS12, RGS13, RGS2, RGS7, RHBDF2, RHEB, RHEX, RHOA, RHOB, RHOBTB3, RHOC, RHOG, RHOH, RHOQ, RIC1, RILPL2, RIN2, RIN3, RIPK2, RIPOR2, RIPOR3, RLF, RMDN3, RNASE1, RNASE6, RNASEK, RND3, RNF11, RNF111, RNF130, RNF144B, RNF145, RNF149, RNF213, RNF216, ROBO1, ROCK1, ROCK2, ROR1, RPL10, RPL10A, RPL11, RPL12, RPL13, RPL13A, RPL14, RPL15, RPL17-C18orf32, RPL18, RPL18A, RPL19, RPL21, RPL22, RPL23, RPL23A, RPL24, RPL27, RPL27A, RPL28, RPL29, RPL3, RPL30, RPL31, RPL32, RPL34, RPL35, RPL35A, RPL36, RPL36A, RPL36AL, RPL37, RPL37A, RPL38, RPL39, RPL4, RPL41, RPL5, RPL6, RPL7, RPL7A, RPL8, RPL9, RPLP0, RPLP1, RPRD1B, RPS10-NUDT3, RPS11, RPS12, RPS13, RPS14, RPS15, RPS15A, RPS16, RPS17, RPS18, RPS19, RPS2, RPS20, RPS21, RPS23, RPS24, RPS25, RPS26, RPS27, RPS27A, RPS27L, RPS29, RPS3, RPS3A, RPS4X, RPS5, RPS6, RPS6KA2, RPS6KA3, RPS6KA5, RPS7, RPS8, RPS9, RPSA, RRBP1, RREB1, RSF1, RTN3, RTN4, RUBCN, RUBCNL, RUFY3, RUNX1, RUNX2, RUNX3, S100A10, S100A11, S100A12, S100A13, S100A4, S100A6, S100A8, S100A9, S100B, S1PR1, SAMD12, SAMHD1, SAMSN1, SAP130, SAP30BP, SASH1, SAT1, SBF2, SCAMP5, SCARB2, SCD, SCLT1, SCO2, SCP2, SCPEP1, SCT, SDC2, SDCBP, SDCCAG8, SDK1, SDK2, SDS, SEC11A, SEC14L1, SEC31A, SEC61A1, SEC61B, SEC61G, SEC62, SEL1L3, SELENOK, SELENOS, SELL, SELPLG, SEMA3C, SEMA4D, SEMA5A, SEMA7A, SEPHS1, SEPTIN11, SEPTIN6, SEPTIN9, SERF2, SERP1, SERPINA1, SERPINB1, SERPINB9, SERPINF1, SERPING1, SESN1, SESTD1, SETBP1, SFMBT2, SGK1, SGMS1, SGMS2, SH2B3, SH3BGRL, SH3BGRL3, SH3BP4, SH3BP5, SH3D19, SH3KBP1, SH3PXD2A, SH3PXD2B, SH3RF3, SHTN1, SIAH1, SIAH2, SIDT1, SIK1, SIK2, SIK3, SIL1, SINHCAF, SIPA1L1, SIPA1L3, SIVA1, SKAP1, SKAP2, SKI, SKIC3, SLAMF7, SLC10A7, SLC11A1, SLC12A6, SLC12A7, SLC15A4, SLC16A10, SLC18A2, SLC19A2, SLC1A3, SLC1A4, SLC20A1, SLC22A23, SLC24A3, SLC25A25, SLC25A33, SLC25A37, SLC25A5, SLC25A6, SLC26A2, SLC27A4, SLC2A1, SLC2A3, SLC31A1, SLC38A1, SLC39A11, SLC41A2, SLC43A2, SLC44A1, SLC44A2, SLC49A4, SLC4A7, SLC66A2, SLC7A11, SLC7A5, SLC7A7, SLC7A8, SLC8A1, SLC9A7, SLC9A8, SLC9A9, SLCO2B1, SLCO3A1, SLCO5A1, SMAP2, SMARCA2, SMARCAD1, SMARCC1, SMC5, SMCHD1, SMCO4, SMDT1, SMG1, SMIM20, SMIM3, SMPD3, SMS, SMYD3, SND1, SNRPB, SNRPG, SNTB1, SNX10, SNX2, SNX27, SNX3, SNX30, SNX8, SNX9, SOAT1, SOCS1, SOCS3, SOCS5, SOD2, SORBS1, SORT1, SOX4, SP110, SP140, SPAG9, SPATS2L, SPCS1, SPECC1, SPG11, SPG21, SPI1, SPIDR, SPINT2, SPN, SPON2, SPP1, SPPL2A, SPPL3, SPRED2, SPTLC2, SRD5A1, SRGAP1, SRGAP2, SRGAP2B, SRGAP2C, SRGN, SRP14, SRSF6, SRSF7, SSBP2, SSH2, SSR4, ST18, ST3GAL1, ST3GAL3, ST3GAL4, ST3GAL5, ST3GAL6, ST6GALNAC3, ST7, ST8SIA4, STAC, STAG1, STAM, STAP1, STARD13, STAT3, STAT4, STEAP1B, STIM1, STIM2, STK10, STK17B, STK4, STMN1, STOM, STRBP, STX12, STX3, STXBP2, STXBP5, STXBP6, SUB1, SULF2, SUMF1, SUPT3H, SUSD3, SUSD6, SUZ12, SVIL, SYAP1, SYK, SYNGR2, SYNJ2, SYTL3, TACSTD2, TAGLN2, TAMALIN, TANC1, TANC2, TANK, TAOK1, TAOK3, TAPBP, TASOR2, TBC1D22A, TBC1D32, TBC1D4, TBC1D5, TBC1D8, TBC1D9, TBCA, TBL1X, TBXAS1, TCF4, TCF7L1, TCF7L2, TCL1A, TCOF1, TDRD3, TENM4, TENT4A, TENT4B, TENT5A, TESPA1, TET2, TEX14, TFCP2L1, TFEC, TFRC, TG, TGFB1, TGFBI, TGFBR1, TGFBR2, TGM2, TGOLN2, THBD, THBS1, THEMIS2, THRB, TIAM1, TIMMDC1, TIMP1, TIMP2, TKT, TLE4, TLK1, TLR2, TLR4, TM9SF3, TMBIM6, TMCC3, TMED10, TMED5, TMEM123, TMEM131, TMEM131L, TMEM144, TMEM14B, TMEM14C, TMEM163, TMEM176A, TMEM176B, TMEM184C, TMEM39A, TMEM52B, TMOD3, TMSB10, TMSB4X, TMTC1, TNFAIP2, TNFAIP3, TNFAIP8, TNFRSF10B, TNFRSF11A, TNFRSF1A, TNFRSF1B, TNFRSF21, TNFSF12-TNFSF13, TNFSF13B, TNIK, TNRC6B, TNS3, TOB1, TOM1, TOMM7, TOP1, TOX, TPI1, TPM2, TPM3, TPM4, TPRG1, TPSAB1, TPSB2, TPSD1, TPT1, TRA2A, TRABD2A, TRAF1, TRAF3, TRAK1, TRAPPC9, TREM1, TREM2, TRERF1, TRHDE, TRIO, TRPC6, TRPM2, TRPS1, TRPV2, TSC22D1, TSC22D3, TSPAN13, TSPAN14, TSPO, TSPYL2, TTC17, TTC28, TTC3, TTC39B, TTC7A, TTC7B, TTYH2, TUBA1A, TUBB, TUT7, TVP23A, TXN, TXNDC11, TXNIP, TXNRD1, TYROBP, U2AF1, UBA52, UBAC2, UBAP1, UBASH3B, UBC, UBE2D2, UBE2E1, UBE2E2, UBE2F, UBE2K, UBE2R2, UBL3, UBXN4, UCP2, UGCG, UGP2, UPF2, UPP1, UQCR10, UQCRB, UQCRQ, USP12, USP15, USP24, USP3, USP32, USP34, USP36, USP54, USP9Y, UST, UTRN, UVRAG, VAC14, VAMP5, VAMP8, VAPA, VASH2, VASP, VAT1, VAV1, VAV2, VAV3, VCAN, VCL, VDAC2, VDR, VEGFA, VEGFB, VIM, VIPR2, VMO1, VMP1, VOPP1, VPS13D, VPS29, VPS37B, VPS8, VSIG4, VSIR, VWA5A, VWA8, WAC, WARS1, WASF2, WBP1L, WDFY2, WDFY4, WDR45B, WDR74, WHAMM, WNT5B, WSB1, WTAP, WWOX, XBP1, XPO6, XPR1, XYLT1, YBX1, YBX3, YES1, YME1L1, YPEL5, YWHAB, YWHAH, YWHAQ, YWHAZ, ZBTB10, ZBTB16, ZBTB20, ZBTB46, ZC3H7A, ZC3H7B, ZC3HAV1, ZDHHC17, ZDHHC20, ZEB1, ZEB2, ZFAND3, ZFAND5, ZFAT, ZFHX3, ZFP36, ZFP36L1, ZFP36L2, ZHX2, ZMYM2, ZNF10, ZNF331, ZNF385A, ZNF438, ZNF516, ZNF521, ZNF609, ZNF652, ZNF704, ZNF710, ZNG1E, ZNRF1, ZSWIM6
Column: aba1983_Data_S4.txt--gene
Caption: aba1983_Data_S4.txt

Genes (1510): A2M, ABCA1, ABCA8, ABCC1, ABCC4, ABHD17B, ABHD17C, ABHD18, ABHD2, ABHD3, ABI3BP, ABL2, ABLIM1, ABR, ABTB2, ACER3, ACSL3, ACTB, ACTN1, ADAM19, ADAM9, ADAMTS2, ADCY9, ADGRE5, ADRB1, AEBP2, AFF1, AFF3, AFF4, AGAP3, AGBL1, AGO2, AGR3, AGTPBP1, AHI1, AHNAK, AIF1, AKAP13, AKAP8, AKIRIN2, AKNA, AKR1C1, AKT3, ALCAM, ALDH1A2, ALDH2, ALOX5, ALOX5AP, AMBRA1, AMD1, ANGPT2, ANK2, ANK3, ANKDD1A, ANKH, ANKRD10, ANKRD11, ANKRD28, ANKRD44, ANKRD55, ANPEP, ANTXR1, ANTXR2, ANXA1, AOAH, AP1S2, AP2S1, APBA2, APBB1IP, APOBEC3A, APOLD1, ARAP1, AREG, ARF6, ARFGAP3, ARHGAP10, ARHGAP15, ARHGAP23, ARHGAP24, ARHGAP25, ARHGAP26, ARHGDIB, ARHGEF26, ARID1B, ARID4B, ARID5B, ARIH1, ARL15, ARL17B, ARL5A, ARL8B, ARMC9, ARMH4, ARPC2, ARRDC3, ASAH1, ASAP1, ASH1L, ASXL1, ATAD2, ATF6, ATF7-NPFF, ATF7IP, ATP10A, ATP11A, ATP13A4, ATP1A1, ATP1B3, ATP2A2, ATP2B1, ATP2C1, ATP5F1D, ATP5F1E, ATP5ME, ATP5MK, ATP6V0E1, ATP8A1, ATP8B4, ATXN1, ATXN2, ATXN7L1, AXL, B2M, B4GALT1, B4GALT5, BABAM2, BAIAP2, BAIAP2L1, BATF, BAZ1A, BAZ2B, BBX, BCAM, BCAS3, BCAS4, BCAT1, BCL2A1, BCL2L1, BCLAF1, BID, BIRC6, BLVRB, BMP2K, BMP6, BMPR1B, BMPR2, BNC2, BORCS5, BRD2, BTBD9, BTG2, BTRC, BZW1, C1QA, C1QB, C1QC, C1QTNF1, C9orf78, CACUL1, CADM1, CALD1, CALM1, CALU, CAMK1D, CAMK2D, CAMKMT, CANX, CAPZA1, CARMIL1, CAST, CATSPERB, CAVIN2, CBLB, CCDC200, CCDC6, CCDC69, CCDC88A, CCDC91, CCL14, CCL17, CCL2, CCL21, CCL5, CCN1, CCN2, CCNH, CCNL1, CCNY, CCSER1, CD14, CD163L1, CD1C, CD22, CD247, CD44, CD52, CD55, CD63, CD70, CD74, CD80, CD83, CD86, CD8A, CD93, CD99, CDC37, CDC42, CDC42SE2, CDH13, CDK14, CDK17, CDKN1A, CEBPD, CECR2, CELF1, CELF2, CEP57, CEP70, CERS6, CFD, CFH, CFL1, CFLAR, CGGBP1, CH25H, CHCHD2, CHCHD3, CHD1, CHD2, CHD6, CHKA, CHN2, CHRDL1, CHSY1, CKB, CLASP1, CLASP2, CLASRP, CLDN5, CLEC10A, CLEC16A, CLEC2B, CLEC4E, CLEC7A, CLIP4, CMIP, CMSS1, CMTM8, CNKSR3, CNN3, CNOT2, CNOT6L, COL1A1, COL3A1, COL4A4, COL6A2, COLEC11, COMMD1, COP1, COPA, CORO1A, CORO1B, COTL1, COX5B, COX6A1, COX7A2L, COX7B, COX7C, COXFA4L3, CPA4, CPD, CPE, CPEB4, CPLANE1, CPM, CREB5, CREBBP, CRIM1, CRIP1, CRISPLD2, CRLF2, CRLS1, CRY1, CRY2, CRYBG1, CSE1L, CSGALNACT2, CSMD1, CSNK1A1, CSPP1, CSRNP1, CST3, CSTB, CTDSPL2, CTNNAL1, CTNNB1, CTSB, CTSL, CTSS, CTSZ, CTTNBP2, CUL3, CX3CL1, CXCL12, CXCL14, CXCL2, CXCL8, CXCR4, CYB5R3, CYP1B1, CYP2B6, CYP4Z1, CYRIB, CYTH1, CYTIP, DAB2IP, DACH1, DAGLB, DAPK1, DAPP1, DBI, DCAF6, DCLK1, DDAH2, DDR1, DDX21, DDX3X, DDX5, DDX6, DENND4A, DENND5A, DEPP1, DGKH, DGKI, DHCR24, DHFR, DIAPH2, DIP2C, DLC1, DLGAP1, DMXL2, DNAH5, DNAJA1, DNAJB1, DNAJC1, DNASE1L3, DNM1, DNM2, DNMBP, DOCK10, DOCK4, DOCK5, DOCK7, DOCK8, DOCK9, DPY19L1, DPY30, DPYSL2, DPYSL3, DSE, DST, DUSP1, DUSP2, DUSP5, DUSP6, DYNC1H1, DYRK3, DYSF, EBF1, EBPL, ECD, EDN1, EEF1A1, EEF1B2, EEF1G, EEPD1, EFEMP1, EGFL7, EGFR, EGLN1, EGR1, EHBP1, EHD2, EIF1, EIF2S3, EIF3J, EIF3K, EIF3L, EIF4G3, ELF1, ELF3, ELL, ELL2, ELMO1, ELOB, ELP2, EMILIN1, EML4, EMP1, EMSY, ENO1, EPAS1, EPB41, EPB41L3, EPC1, EPCAM, ERCC1, ERRFI1, ESYT2, ETS2, ETV6, EVA1C, EXOC4, EXOC6, EXOSC7, EYA4, EZR, F11R, FABP4, FABP6, FAF1, FAM107A, FAM107B, FAM117B, FAM133B, FAM135A, FAM222B, FAM227B, FARP2, FAU, FBXL20, FBXO11, FBXW7, FCER1A, FCER1G, FES, FGD4, FGF18, FGF7, FGFR1OP2, FGL2, FGR, FHL1, FHL2, FILIP1L, FKBP5, FLI1, FLNB, FLVCR2, FMN1, FMNL2, FMNL3, FN1, FNBP1, FNBP1L, FNDC3A, FNDC3B, FNIP2, FOS, FOSB, FOSL2, FOXN3, FOXO1, FOXO3, FOXP1, FRMD4A, FRMD4B, FRY, FTL, FUS, FXYD1, FYN, G0S2, GAB1, GAB2, GABPB1, GADD45B, GALM, GALNT18, GALNT2, GAS7, GATA6, GCNT2, GFOD1, GGACT, GGT5, GHR, GK, GLI3, GLIS3, GLUL, GMFG, GNA14, GNAS, GNG7, GNS, GOLGA3, GOLGA4, GPAT4, GPBP1, GPBP1L1, GPC5, GPD2, GPRIN3, GPX1, GPX3, GPX4, GRAMD1B, GRB10, GRB2, GRK2, GRK3, GRK5, GRM5, GRN, GSN, GSTP1, GZMB, H1-10, H2AC19, H2AC6, H2AJ, H2AZ1, H2BC5, H3-3A, H3-3B, H4C14, HADHA, HAS1, HCK, HDAC9, HDGFL3, HELZ2, HERC2, HERC4, HIBADH, HIF1A, HIP1, HIPK2, HIPK3, HIVEP1, HIVEP2, HIVEP3, HLA-B, HLA-C, HLA-DPA1, HLA-DPB1, HLA-DQA1, HLA-DQB1, HLA-DRA, HLA-DRB1, HLA-F, HMOX1, HNRNPUL1, HOOK2, HPSE2, HRH1, HS3ST1, HSBP1, HSP90AA1, HSP90AB1, HSP90B1, HSPA1A, HSPA1B, HSPA8, HSPA9, HSPB1, HSPD1, HSPE1, HSPG2, HSPH1, HUWE1, HYCC1, ID2, IDI1, IDS, IFI27, IFI44L, IFI6, IFITM10, IFITM2, IFITM3, IGF1R, IGF2BP2, IGFBP7, IKZF1, IKZF3, IL1B, IL1R1, IL1RAP, IL3RA, IL4R, IL6, IL6ST, IMMP2L, INMT, INO80, INSR, INTS6, IQCJ-SCHIP1, IQGAP1, IQGAP2, IRAK3, IRS2, ITGA1, ITGA9, ITGAV, ITGB6, ITK, ITM2B, ITPKC, ITPR1, ITPR2, JADE3, JARID2, JAZF1, JMJD1C, JUN, JUNB, JUND, KALRN, KANK1, KANK3, KANSL1, KAT6B, KCMF1, KCNAB2, KCNMB4, KCTD3, KDM6B, KHDRBS3, KIAA1217, KIAA1671, KIF13B, KLF4, KLF6, KLF7, KLF9, KLHL2, KLHL24, KMT2E, KRAS, KYNU, L3MBTL4, LAMA3, LAMC1, LAMTOR5, LAP3, LARP1B, LATS2, LCK, LCP1, LDB2, LDHA, LDLR, LDLRAD3, LDLRAD4, LEPR, LGALS2, LGMN, LHFPL3, LHFPL6, LIFR, LIPH, LITAF, LMNA, LPCAT1, LPIN1, LPIN2, LPP, LRBA, LRCH1, LRP5, LRRC37A2, LRRC37A3, LRRFIP1, LRRFIP2, LRRK2, LSM14A, LSP1, LST1, LTBP4, LUC7L3, LUM, LUZP1, LY6E, LY75-CD302, LYPD2, LYST, LYVE1, LYZ, MACF1, MAFF, MAGED1, MALT1, MAML2, MAML3, MAN1A1, MAP2, MAP2K1, MAP2K4, MAP3K5, MAP3K8, MAP4, MAP4K3, MAP4K4, MAPK8, MAPKAPK2, MARCHF3, MARCHF6, MARCKSL1, MARCO, MARK3, MB21D2, MBD5, MBIP, MBNL1, MBNL2, MBP, MCF2L2, MCTP2, MCU, MDFIC, MDM2, MDN1, MECOM, MED13, MED13L, MED15, MED27, MEF2A, MEF2C, MEGF9, MEIS1, MEIS2, MERTK, MFAP4, MFSD2A, MGAT5, MGLL, MGST1, MGST3, MICOS10-NBL1, MIS18BP1, MITF, MKLN1, MLF1, MLKL, MMP14, MMP19, MMP2, MMRN1, MMS19, MOB3B, MORF4L2, MPP7, MPRIP, MRTFA, MS4A6E, MSI2, MSN, MSR1, MT-ATP6, MT-ATP8, MT-CO1, MT-CO2, MT-CYB, MT-ND4L, MT-ND5, MT-ND6, MT1A, MT1E, MT1G, MT1M, MT1X, MT2A, MTDH, MTHFD1L, MTHFD2L, MTO1, MTPN, MTSS1, MTUS1, MUC16, MXD1, MYADM, MYC, MYCT1, MYL12A, MYL6, MYL9, MYO16, MYO1E, MYO9B, N4BP1, N4BP2, N4BP2L2, NACA, NAIP, NAMPT, NAP1L1, NAPSA, NASP, NAV2, NBPF14, NBPF19, NBPF26, NCKAP1, NCKAP5, NDE1, NDUFA1, NDUFA12, NDUFA13, NDUFS6, NEDD4L, NEDD9, NFAM1, NFAT5, NFATC2, NFE2L2, NFIA, NFIB, NFKB1, NFKBIA, NFKBID, NHERF2, NHSL1, NIBAN1, NIBAN2, NIPBL, NLGN1, NLRP3, NME1-NME2, NME7, NNMT, NOL10, NOP10, NOP58, NOS1, NOTCH2, NOVA1, NPAS3, NPEPPS, NPIPB13, NPIPB3, NRDC, NRP2, NRXN3, NSD1, NSMCE2, NTM, NTN1, NUAK1, NUCB2, NUDT3, NUMB, NUP153, NUPR1, OAZ2, OGN, OLR1, OOEP, OPHN1, ORM1, OSBPL10, OSMR, OTUD4, OXR1, OXSR1, P2RY8, PABPC1, PABPC4, PACSIN2, PAFAH1B2, PAG1, PAK4, PALD1, PAN3, PAPSS2, PARD3B, PARVB, PBX1, PCDHGA1, PCMTD1, PCNX1, PCSK5, PCSK7, PDCD6, PDE4A, PDE4B, PDE4D, PDK4, PDLIM1, PDXDC1, PDZD8, PEBP4, PELI1, PER2, PFDN5, PFKFB3, PFN1, PGM5, PHACTR1, PHACTR2, PHF21A, PIAS1, PID1, PIK3C2B, PIK3R5, PIP5K1B, PITPNC1, PKM, PKP2, PLA1A, PLA2G2A, PLA2G4A, PLAC9, PLAT, PLAUR, PLCB1, PLCE1, PLCG2, PLEKHA5, PLIN2, PLP2, PLPP1, PLPP3, PLS3, PLXDC2, PMF1-BGLAP, PNISR, PNRC1, PODN, POGLUT1, POLR2J3, POLR2L, PON2, POR, POSTN, PPARD, PPARG, PPARGC1B, PPDPF, PPFIBP1, PPHLN1, PPM1D, PPM1L, PPP1CB, PPP1R14A, PPP1R15A, PPP2R5A, PPP6R3, PRDM1, PRDM2, PREX2, PRICKLE1, PRKAA2, PRKAG2, PRKAR2B, PRKCE, PRKCH, PRKD2, PRKG1, PROX1, PRPSAP1, PRR5-ARHGAP8, PSAP, PSME1, PSME4, PSMG4, PTBP2, PTEN, PTGDS, PTGIS, PTK2, PTK2B, PTMA, PTPN1, PTPN12, PTPN2, PTPRG, PTPRJ, PTPRM, PTPRS, PTTG1IP, PUS10, PXDN, PYHIN1, QKI, QSOX1, RAB20, RAB21, RAB27A, RAB2A, RAB31, RAB7B, RAB8B, RAF1, RALA, RALGDS, RALY, RAMP1, RANBP2, RAP1B, RAP1GAP, RAPGEF1, RAPGEF2, RAPGEF5, RARRES1, RARRES2, RASA1, RASA3, RASGRP1, RASSF3, RASSF4, RASSF8, RBFOX2, RBM25, RBM3, RBM39, RBM47, RBPJ, RCC1, RCL1, RDX, REL, RELB, RELN, RFFL, RFX2, RFX3, RGCC, RGPD5, RGPD8, RGS1, RGS16, RGS2, RHOB, RHOJ, RILPL2, RIN2, RIN3, RIPK2, RIPOR2, RIPOR3, RLF, RNASE1, RNASE2, RNASEK, RND3, RNF115, RNF125, RNF144B, RNF149, ROBO2, ROCK1, RORA, RP1, RPL10, RPL10A, RPL11, RPL12, RPL13A, RPL14, RPL15, RPL17-C18orf32, RPL18A, RPL19, RPL21, RPL22, RPL23, RPL24, RPL27, RPL27A, RPL28, RPL29, RPL30, RPL31, RPL32, RPL34, RPL35, RPL35A, RPL36, RPL36A, RPL37, RPL37A, RPL38, RPL39, RPL4, RPL41, RPL5, RPL6, RPL7, RPL7A, RPL8, RPLP0, RPLP1, RPS10-NUDT3, RPS11, RPS12, RPS13, RPS14, RPS15, RPS15A, RPS16, RPS17, RPS18, RPS19, RPS19BP1, RPS2, RPS21, RPS23, RPS24, RPS25, RPS26, RPS27, RPS27A, RPS28, RPS29, RPS3, RPS3A, RPS4X, RPS5, RPS6, RPS6KA2, RPS6KA3, RPS7, RPS8, RPS9, RRAS2, RRBP1, RREB1, RRP12, RSL1D1, RSU1, RTN3, RUBCN, RUNX1, RUNX2, RUSC2, RYBP, S100A10, S100A4, S100A6, S100A8, S100A9, S1PR1, SAMD4A, SAMD8, SAMHD1, SAMSN1, SAP18, SARAF, SASH1, SAT1, SBF2, SCAF11, SCGB3A1, SCGB3A2, SDC2, SDC4, SDK1, SEC14L1, SEC23A, SEC24A, SEC61A1, SELENOM, SELENOW, SELL, SEM1, SEMA3D, SEMA4A, SEMA4D, SEPTIN9, SERF2, SERPINA1, SERPINB1, SERPINB9, SERPING1, SERPINH1, SESTD1, SETD5, SFMBT1, SFMBT2, SFRP2, SFRP4, SFTA2, SFTPB, SGK1, SGMS2, SH2B3, SH3BGRL, SH3BGRL3, SH3BP4, SH3D19, SH3KBP1, SH3PXD2B, SH3RF1, SH3RF2, SH3RF3, SHROOM3, SIK1, SIK2, SIK3, SINHCAF, SIPA1L1, SIPA1L2, SIPA1L3, SIRPA, SKAP1, SKIL, SLC11A1, SLC19A2, SLC1A3, SLC22A23, SLC23A2, SLC25A36, SLC25A37, SLC25A44, SLC25A6, SLC27A4, SLC28A3, SLC2A3, SLC30A7, SLC39A14, SLC39A8, SLC41A2, SLC43A2, SLC4A7, SLC71A2, SLC7A1, SLC7A5, SLC8A1, SLCO2A1, SLCO2B1, SLCO3A1, SLFN12L, SLMAP, SMAD3, SMAP2, SMARCA2, SMARCC1, SMC5, SMCHD1, SMG6, SMIM3, SMURF2, SND1, SNED1, SNRK, SNRNP70, SNRPD2, SNRPD3, SNRPG, SNTB1, SNX25, SNX29, SNX30, SNX8, SNX9, SOCS2, SOCS3, SOD3, SORBS1, SOS1, SOX13, SOX18, SOX5, SPARCL1, SPINT2, SPOCK1, SPON2, SPRED1, SPRY1, SPSB1, SPTAN1, SPTBN1, SPTLC2, SQSTM1, SRGAP1, SRGAP2, SRGAP2B, SRGAP2C, SRGN, SRPK2, SRSF2, SRSF3, SRSF4, SRSF5, SSBP2, SSH1, SSH2, ST3GAL1, ST3GAL5, ST3GAL6, ST6GAL1, ST6GALNAC3, ST7, STAC, STAG1, STAG2, STARD13, STAT3, STK10, STK17A, STK17B, STK32B, STK38L, STOM, STOX2, STPG2, STX12, STX3, SULF1, SUN2, SUPT5H, SVIL, SYK, SYN3, SYNCRIP, SYNE1, SYNE2, SYNGR2, SYTL3, TACC1, TACC2, TACSTD2, TAGLN2, TAMALIN, TANC1, TANC2, TANK, TAOK3, TAPBP, TASOR, TAX1BP1, TBC1D14, TBC1D4, TBC1D5, TBC1D9, TBL1XR1, TC2N, TCF12, TCF4, TCF7L1, TCF7L2, TCIM, TDRD10, TEAD1, TENM3, TET2, TEX14, TFPI, TG, TGFB1, TGFBR3, TGM2, THBS1, THRB, THSD4, TIAM1, TIMP1, TIMP3, TIPARP, TJP1, TM4SF1, TMC5, TMEM164, TMEM165, TMEM245, TMEM255B, TMEM45A, TMEM52B, TMEM63B, TMPRSS2, TMSB10, TMSB4X, TMTC1, TNFAIP3, TNFAIP8, TNFRSF10B, TNFRSF10D, TNFRSF1A, TNFSF13B, TNRC6B, TOB1, TOP1, TPK1, TPM1, TPM2, TPM3, TPM4, TPPP3, TPST1, TPT1, TRA2B, TRAF1, TRAF3, TREM1, TRIM2, TRIM33, TRIM5, TRIO, TRPS1, TRRAP, TSC22D2, TSC22D3, TSPAN3, TSPAN4, TSPAN5, TTBK2, TTC3, TUBB, TUBB6, TULP4, TUT7, TWSG1, TXK, TXNIP, TYW1, UAP1, UBASH3B, UBC, UBE2D3, UBE2E1, UBE2E2, UBE2H, UBE2R2, UBL3, UBL5, UBTD1, UBXN1, UIMC1, ULK4, UPF3A, UQCRB, UQCRH, USP13, USP15, USP32, USP36, USP37, USP46, USP54, USP6NL, USP7, UST, UVRAG, VAMP8, VAPA, VAV2, VCAN, VCL, VDR, VEZT, VIM, VPS37B, VPS53, VSIG4, VSIR, WAC, WARS1, WASHC2A, WASHC2C, WDR26, WDR74, WFDC2, WIPF2, WNK3, WWC1, WWC2, WWTR1, XPO6, XPR1, YBX1, YBX3, YEATS2, YTHDF2, YWHAQ, YWHAZ, ZBTB16, ZBTB2, ZBTB46, ZC3HAV1, ZCCHC7, ZDHHC14, ZDHHC20, ZEB1, ZFAND3, ZFAND5, ZFHX3, ZFP36, ZFP36L1, ZFP36L2, ZFPM2, ZHX2, ZMYM2, ZMYM4, ZNF148, ZNF33A, ZNF385D, ZNF462, ZNF521, ZNF609, ZNF710, ZNHIT1, ZNRF1, ZSWIM4, ZSWIM6
Column: aba1983_Data_S9.txt--gene
Caption: aba1983_Data_S9.txt

Genes (7): CD34, COL15A1, HMGA2, ITGA8, MT-CO2, PECAM1, TCEAL1
Column: aba1983_Data_S13.txt--catalogue_label
Caption: aba1983_Data_S13.txt

Genes (13): ACTA2, CD34, CDKN1A, CDKN2A, COL15A1, COL1A1, HMGA2, ITGA8, KRT17, PECAM1, POSTN, PTGS2, TP63
Column: aba1983_Data_S13.txt--gene
Caption: aba1983_Data_S13.txt

Paper: PMC7439502 (part 1 of 4)
